Source: Rummagene, which extracts columns of genes from supplementary tables. Genes are given as human symbols even where the study used another organism, and not in the table's order.

Genes (11): AKT3, CASP9, CCND2, CDKN1B, FASLG, HSP90AA1, HSP90B1, MDM2, PIK3CD, PIK3R1, RPS6KB1
Column: 13046_2022_2283_MOESM1_ESM.xlsx-KKum213_CD90pos_FC1_5-pvalue_0-Gene
Caption: the PI3K/AKT signaling pathway was at the top of the significant pathways (Supplementary Fig. **1**)  Additional file 1

Genes (27): AKT1, AKT2, AKT3, BAD, CASP9, CDKN1B, CHUK, FOXO3, GSK3B, HSP90AA1, HSP90AB1, HSP90B1, IKBKB, IRS1, MDM2, MTOR, NFKB1, NFKB2, NFKBIA, PCNA, PIK3CA, PIK3CD, PIK3R1, RELA, RPS6, RPS6KB1, TP53
Column: 13046_2022_2283_MOESM2_ESM.xlsx-Hucct1_CD90pos_FC1_5-pvalue_0_0-Gene
Caption: In the KKU-M2**1**  Additional file 2

Paper: PMC8851853
